Gene lists read by software from the paper's tables and supplementary files (Rummagene). Names were converted to human gene symbols, whatever the organism studied; row order is not kept.

Genes (18): DCHS1, DCHS2, FAT1, FAT2, FAT3, FAT4, FRMD6, LATS1, LATS2, MST1, NF2, SAV1, TEAD1, TEAD2, TEAD3, TEAD4, WWC1, YAP1
Column: br-7-1-71.pdf-1-Unnamed_0

Genes (17): DCHS1, DCHS2, FAT1, FAT2, FAT3, FAT4, FRMD6, LATS1, LATS2, MST1, NF2, SAV1, TEAD1, TEAD3, TEAD4, WWC1, YAP1
Column: br-7-1-71.pdf-2-Unnamed_0

Genes (5): LATS1, LATS2, MST1, SAV1, YAP1
Column: br-7-1-71.pdf-4-Unnamed_0; br-7-1-71.nxml--Unnamed_0
Caption: functional regions of the core gene in Hippo pathway was obtained, as shown in **Table 3**  Distributions of histone modifications in functional regions of core genes in Hippo pathwayMST1SAV1LATS1LATS2TAZYAP

Paper: PMC10240540
